Paper: PMC11675475
Source: Rummagene, which extracts columns of genes from supplementary tables. Genes are given as human symbols even where the study used another organism, and not in the table's order.

Column: genes-15-01630.nxml-Table_2-Unnamed_0
Genes (6): C2, C3, C4A, C5, C6, C7
